Paper: PMC6175517
Source: Rummagene, which extracts columns of genes from supplementary tables. Genes are given as human symbols even where the study used another organism, and not in the table's order.

Column: pone.0205182.s005.docx-0-Reference_gene; pone.0205182.s001.docx-0-Reference_gene; pone.0205182.s003.docx-0-Reference_gene; pone.0205182.s002.docx-0-Reference_gene; pone.0205182.s004.docx-0-Reference_gene
Caption: of each individual sex and in different tissue from a mixed-sex group of adults (S2–**S5**)  Expression stability of the Candidate Reference Genes in different tissues and whole body in E. onukii male and female adults.(DOCX)  Click here for additional data file
Genes (6): ADK GAPDH H6PD RPL13 TBP UBC
